Gene lists read by software from the paper's tables and supplementary files (Rummagene). Names were converted to human gene symbols, whatever the organism studied; row order is not kept.

Genes (184): ACSF2, ACTB, AP1B1, AP1M2, AP1S2, ARPC1A, ATG12, ATP5F1D, ATP5F1E, ATP5MC1, ATP5ME, ATP6AP1, ATP6V0B, ATP6V0C, ATP6V0D1, ATP6V1A, ATP6V1B2, ATP6V1C1, ATP6V1G2, ATP6V1H, BDP1, BRIX1, CHMP4B, COG4, COPA, COPB1, COPB2, COX4I1, COX7C, CWC22, CYP4V2, DCTN1, DDX18, DENND5A, DHX37, DIPK1C, DMAP1, DYNC1H1, EEF1A2, EIF1B, EIF2B5, EIF2S2, EIF3A, EIF4A1, EIF4A3, EIF4G3, EIF5A2, EPRS1, EPS8L2, ETF1, EXOC3, FA2H, FARSA, FARSB, FAU, FAXC, FBL, FDXACB1, G6PD, GABARAP, GSPT1, GTF2E2, GTPBP4, H2AX, H2BC1, H2BC13, H4C2, HEATR1, HMGCR, HSD17B12, HSPA4, HSPA8, ITPR1, LARS1, LOC102724594, MATN4, MED15, NARS1, NOP10, NT5C2, PABPC1, PDCD11, PEX13, PEX5, POLA1, POLA2, POLR2A, POLR2B, POLR2H, PPA1, PPP1CA, PSMA1, PSMA3, PSMB7, PSMC5, PTCH1, RAB7A, RAN, RBM26, RNASEK, RPA1, RPL10A, RPL11, RPL12, RPL14, RPL15, RPL17, RPL18, RPL18A, RPL19, RPL22, RPL23, RPL26, RPL27, RPL30, RPL31, RPL35, RPL35A, RPL36AL, RPL37, RPL37A, RPL39, RPL5, RPL6, RPL7, RPL7A, RPL8, RPL9, RPLP0, RPLP2, RPS10, RPS11, RPS13, RPS14, RPS15A, RPS16, RPS21, RPS23, RPS24, RPS27, RPS27A, RPS28, RPS3, RPS5, RPS6, RPS9, RPSA, RRN3, SARS1, SBNO1, SCD5, SCFD1, SF3B1, SF3B2, SF3B4, SGPL1, SH3BP5L, SLC22A14, SLC9A2, SNAP29, SNAPC1, SNRNP70, SNRPC, SNRPD1, SNRPD3, SNRPE, SNRPF, SNRPG, SRP68, SRRM2, STX5, STXBP3, SUPT16H, TENT2, TMT1B, TUBA8, UBA52, UPF1, UQCRQ, USP39, UTP11, UTP20, XPO1, YJU2B
Column: mmc2.xlsx-Supp_Table_1-Human_Gene
Caption: led to the intestinal accumulation of fluorescently tagged SQST-1 in both development and adulthood (**Table S1**)  Table S1. Complete list of validated and sequenced RNAi for genetic modifiers of SQST-1 accumulation, related to Figure 2

Paper: PMC10551902
